Paper: PMC12653576
Source: Rummagene, which extracts columns of genes from supplementary tables. Genes are given as human symbols even where the study used another organism, and not in the table's order.

Column: insects-16-01136.nxml-Table_1-Initial_Eigenvalues
Genes (5): ATP5PF F2 F3 F5 F7
